Paper: PMC11578155
Source: Rummagene, which extracts columns of genes from supplementary tables. Genes are given as human symbols even where the study used another organism, and not in the table's order.

Column: iovs-65-13-30.nxml-Table_3-DEG
Genes (6): KIAA1549, IMPG2, LRP5, EFEMP1, RPGRIP1, NRL

Column: iovs-65-13-30_s002.xlsx-Sheet1-Ensembl_ID
Genes (284): EPHA1, DKK3, NEFL, RYR1, POC1A, AQP7, ETV5, CATSPERE, RPGRIP1, AGPAT4, MICU3, CHST7, NUFIP1, TCAF2, RASL11A, PAGR1, MPV17L2, NLGN2, PCDH12, MT1E, PNPLA1, ING2, CPLANE2, EXTL2, POTEF, KIF5C, HP, TNFRSF10D, SERPINF1, TUBG2, BEX2, TBC1D8B, RWDD3, F3, FGG, OLFML2A, NUDT9, DSEL, EDA, PVR, LCAT, SLC7A8, COA6, LYPD2, NRP2, CCDC17, ZC3H8, CDADC1, IDNK, AKR1C2, BYSL, MIS18A, TMEM119, PANK1, PTPRH, MYO16, TRMT5, OR4D1, CA8, ADTRP, VWCE, SDF2L1, HGF, RCAN2, MSANTD2, AZIN2, SHLD3, LYSMD4, TIPE3, MAT1A, TMEM186, DET1, NEURL3, GARIN1A, CDK5RAP3, ZNF596, C19orf44, RFTN2, BCS1L, SRGAP3, PCOLCE, BRICD5, LMTK3, SEC14L2, LRP5, MRM1, PINX1, ENTPD7, UQCC3, SURF2, NEXMIF, SLC4A5, CETN3, TMSB15A, PROB1, GPLD1, SLC26A6, GPA33, NKD1, LIPN, NRL, CBX2, ANK2, EVPL, CLN5, LGR4, CEP72, PSD, RBM44, APLN, PSPH, PRPF18, UNC5B, FAM50B, HKDC1, VKORC1, ROBO1, FITM2, HSD17B6, PARM1, MYO7A, ISL2, PRDX4, TIGD7, CDC45, CCT6B, NUP210L, ZNF816, B3GNT7, IMPG2, RPS3A, NDFIP2, APOA1, PLEKHH3, HYAL1, TRIP13, PEMT, GABRD, KCTD1, HSF5, ABTB2, DPYSL4, KHK, SOX7, NSDHL, NOTCH3, ZNF691, FAM124A, FBF1, TF, LGALS9B, DLL4, ARSK, SYN2, GLIS3, LOC102724200, ZSCAN20, SPACA9, ABCC2, RSKR, AGBL2, AIFM3, C1R, MSX1, MMP1, TOGARAM2, RSPH9, IER5L, NPTXR, FAM167A, SIGLEC8, SETD9, NAGS, CTLA4, FTL, H4C12, ZNF132, S100Z, NHLRC4, ZNF34, MSH4, ITGAD, MREG, RNFT2, POLN, LRRC27, PDLIM3, GATD3, ZNF829, DIRAS1, CDCA7, SYDE1, LOXL2, NOMO3, SERINC2, OLR1, AVIL, GTF2IRD2B, PEX7, IFI27L1, NCS1, ZNF775, ELAC1, HOXD9, MAP7, USP18, CCDC171, PDCD1, COMTD1, PARS2, EFEMP1, CSNK2B, SLCO5A1, ERRFI1, ATAT1, FGB, ADCK5, CADM1, AHSG, GPR55, NPIPB5, MYO1B, CCN3, TUBB4A, KIAA1549, RDH14, GTSF1, KCNK7, APOA2, GLS2, COL4A3, BEND5, CCDC68, ZNF575, TTR, BEND3, DDR1, NXF3, BAIAP2L1, HSD3B7, IL20RB, SETMAR, METAP1D, ANKHD1-EIF4EBP3, CAND2, XYLB, ZNF449, ABCB4, MILR1, XPNPEP2, MALL, SIK1, JRKL, LRIG3, CORO2B, VSIG1, IL12RB2, TSPAN6, SDC2, TNK1, DISP2, NUF2, SHROOM2, LAMA4, CENPM, CELSR3, ETFB, CERCAM, PLPP6, ZNF571, ORM1, DNMT3B, DLG2, TMEM255B, BTBD8, NLGN3, EBF4, RBM45, JAKMIP1, UBAP1L, STOML1, HARBI1, PEX39, WNT10B

Column: iovs-65-13-30_s002.xlsx-Sheet1-Gene_ID
Genes (283): SLCO5A1, IMPG2, SOX7, EDA, CDCA7, DKK3, CHST7, HKDC1, MMP1, EVPL, EPHA1, FTL, COMTD1, PVR, ORM1, FGG, APOA2, UBAP1L, PEMT, PLEKHH3, DDR1, AKR1C2, GPLD1, KHK, RASL11A, POC1A, RBM45, TNFRSF10D, KIAA1549, CERCAM, MYO16, MT1E, LRP5, TMSB15A, LYPD2, TTR, ZNF571, RNFT2, ZNF829, S100Z, SDF2L1, PEX7, HSD3B7, SDC2, CLN5, PSD, SYN2, XYLB, PNPLA1, DET1, PRDX4, NEFL, FBF1, CATSPERE, PCDH12, COL4A3, LGALS9B, CTLA4, MILR1, GPR55, CPLANE2, AGPAT4, NEXMIF, RDH14, NUP210L, RWDD3, HP, LYSMD4, SETMAR, SYDE1, BCS1L, IL12RB2, NLGN3, JAKMIP1, CBX2, GATD3, USP18, LOXL2, GABRD, MYO18A, GARIN1A, SRGAP3, COA6, DIRAS1, POLN, CAND2, TUBG2, TNK1, PANK1, OLFML2A, NEURL3, GTSF1, NUFIP1, ELAC1, ARSK, MAT1A, ADTRP, POTEF, SLC7A8, MALL, VKORC1, AZIN2, CDADC1, HOXD9, ABCC2, NRL, RPGRIP1, BTBD8, BRICD5, DPYSL4, MSX1, F3, NLGN2, CADM1, ANK2, RFTN2, PSPH, ADCK5, EBF4, SIGLEC8, APOA1, VWCE, ZNF596, KCNK7, B3GNT7, BYSL, DLG2, SERPINF1, RCAN2, XPNPEP2, ETV5, ZNF449, H4C12, EFEMP1, SLC4A5, GLIS3, FAM124A, MPV17L2, ROBO1, MSH4, NOTCH3, NOMO3, NAGS, MRM1, PTPRH, TCAF2, OLR1, AHSG, CORO2B, GLS2, MIS18A, TOGARAM2, KCTD1, ISL2, CCDC171, CENPM, NPTXR, HSF5, AIFM3, HARBI1, RSPH9, ABTB2, CDK5RAP3, PROB1, SPACA9, ZSCAN20, JRKL, UNC5B, CCDC17, LGR4, CEP72, HSD17B6, LIPN, EXTL2, HGF, FAM50B, STOML1, PARM1, SIK1, FAM167A, PEX39, UQCC3, IDNK, NSDHL, ZNF816, IL20RB, NUDT9, LRRC27, PCOLCE, CELSR3, C19orf44, BEND3, CSNK2B, DNMT3B, OR4D1, PDLIM3, IER5L, ANKHD1-EIF4EBP3, RSKR, METAP1D, CA8, SHROOM2, KIF5C, BEND5, TMEM255B, ZNF691, LAMA4, CCT6B, NPIPB5, NXF3, PINX1, TUBB4A, MREG, PLPP6, DISP2, ZNF575, LCAT, ITGAD, ZNF34, RYR1, TSPAN6, NUF2, DSEL, MICU3, ZNF775, CETN3, NDFIP2, ATAT1, APLN, VSIG1, WNT10B, BAIAP2L1, DLL4, NKD1, TIGD7, HYAL1, ZNF132, SHLD3, TIPE3, TRMT5, TF, ENTPD7, GPA33, SETD9, AVIL, PARS2, RBM44, MYO7A, CDC45, GTF2IRD2B, ZC3H8, BEX2, MAP7, ETFB, TMEM119, SURF2, AGBL2, LRIG3, ABCB4, LMTK3, TRIP13, FGB, MSANTD2, TBC1D8B, NCS1, AQP7, ING2, NHLRC4, PRPF18, RPS3A, SLC26A6, NRP2, SERINC2, MYO1B, TMEM186, CCDC68, PDCD1, PAGR1, C1R, ERRFI1, IFI27L1, SEC14L2, FITM2
